Paper: PMC4493090
Source: Rummagene, which extracts columns of genes from supplementary tables. Genes are given as human symbols even where the study used another organism, and not in the table's order.

Column: pone.0131303.s006.docx-0-Protein_Name
Caption: mass spectrometry analysis and yeast two-hybrid analysis are made available in Table 1 and **S2 Table**  Table of Glis3 interacting partners determined by mass spectrometry.Protein symbol and ascension number is given for each protein. MW = molecular weight in kD.(DOCX)  Click here for additional data file
Genes (33): BAG2 BAG5 CAD DIS3 DNAJA1 EEF1A1 EEF2 EIF4A1 GALK1 H2AC1 HSP90AB1 HSPA4 HSPA4L IRS4 ITCH MAD2L1 MCM7 MSH6 MYH10 MYH9 P3H1 PANK4 PKM PRMT5 RCN1 RCN2 RUVBL1 SERPINH1 STUB1 SUFU TRIP13 TUBA1C TUBB
